Paper: PMC11571958
Gene lists read by software from the paper's tables and supplementary files (Rummagene). Names were converted to human gene symbols, whatever the organism studied; row order is not kept.

Column: msae236_supplementary_data.pdf-5-Unnamed_0
Genes (6): C6, C2, C5, C4A, C3, C7
